Paper: PMC10104878 (part 34 of 99)
Source: Rummagene, which extracts columns of genes from supplementary tables. Genes are given as human symbols even where the study used another organism, and not in the table's order.

Column: 41419_2023_5788_MOESM3_ESM.txt--Unnamed_141
Caption: on five independent GBM expression datasets for all the human TFs [33] (Supplementary Table **S2**)  Supplementary Table S2
Genes (769): PDLIM3 ZKSCAN8 TJP1 TRIM46 DKKL1 ZNF782 EMILIN1 HSD17B14 PHYHIPL TBX2 DHRS12 IRF4 LACTB NUDT4 FAM234A ZNF135 VPS26B CHMP1B TCERG1 MRPS2 STC2 SLC16A3 TRIP6 TRAF3 TOPORS PRPF38B TRIM31 GNAI3 LEAP2 HMOX1 ZNF783 NTNG1 GAS2L2 ARAF NUBPL ZNF684 IKZF3 SVIL MRM2 TPST2 PAK4 PUSL1 VPS54 NDC1 TNPO2 SON ANO8 ZNF605 DRP2 PTGER1 ARPC1B HOXA6 FPR1 APOA4 PXK IL13 OBI1 FLACC1 CACNA1F CMTM3 GNB5 PURA CEP55 CFAP53 RIMS2 SOD2 ZNF219 SOX3 ZBTB17 TRIT1 IBSP MS4A2 PLXNB3 FOXN3 CAB39 IQCK TAF5L BLNK GLYAT SH3GL1 FOXC2 KANK4 PNMA3 LGALS13 FAM171B AHSG ABI3BP RUVBL2 ISYNA1 AGXT UBN2 MAPK7 CHRNA4 COL5A1 ZNF235 KANSL2 POLI PAX7 REEP3 PKD2L1 LRCH2 MOCS2 GJB5 MORC3 CD1C FUT7 ELF1 GH2 RAB27B ZNF239 LRRC14 RDH10 YBX2 HES7 HIPK3 MAGED2 GFER CRTC3 CHRNA2 ZNF85 CIB2 VAMP1 ZNF521 IL27RA STAM PLA2G2E UQCR11 ZNF709 DAPK1 DCTD RNGTT IL3 OLIG2 AMY2B ZNF711 TTC21A DPY19L1 MIER2 ZNF594 RNF141 MT2A PAFAH1B2 SKIDA1 GABRQ MAU2 DLAT SLCO1A2 CDK4 PHETA1 ATP2A3 PDCD4 LDAH LATS2 GBP1 CD209 DHRS13 SLC6A20 RPL14 SLC38A10 PEX3 LTN1 SRP72 SLC30A2 HOXB4 CTCF B3GNT3 PSG2 FN3K CD8A DCTN1 BBS12 IL31RA CCNB3 SLC34A1 ZNF397 MOV10 AACS TIMELESS RASGEF1A PAK3 NPAS3 OXCT1 ADCY1 ZNF771 VWA3B NEUROD1 OTUB1 GLRA1 LDB1 NCOR2 MACROH2A2 HELQ GLIPR1L1 SLC27A5 ZBTB11 PSPC1 EEF1AKMT3 ZNF546 TMC8 NLRP7 EPM2AIP1 CYP3A4 UTP15 GTSF1L ATF7 TBC1D10A PCDHGA8 SARM1 KCNJ10 EPB41L5 NHEJ1 DRC4 DDX10 ZBTB40 NR2F6 MBP PPHLN1 IQGAP1 OPA3 DEK LRIG2 ZNF280C DIP2C ZNF785 RUNX2 RPLP2 CDK2AP1 AKAP7 KCTD15 NUTM1 ZNF326 RNF185 BORCS6 NRXN3 ZNF202 PQBP1 ZXDB HTRA1 CREG2 MCM7 GRIK5 MAP4K5 A1CF MAZ HOXD13 GP1BA EPB41L4A RNF122 PPP3CB IQCF3 NT5C2 ZNF48 HCCS SNRPE NSD2 LRRC4 SCAF4 ESRRB ZNF506 BCAT1 ILF2 DEXI SF3B2 ZNF23 PRSS22 MED8 SLC25A28 ANPEP SMO TXLNG GIP KLK2 CD58 C20orf204 TRIM28 PIK3CA MICA AMBP EIF4G3 MPIG6B GRINA COQ4 SP4 N4BP2L2 CDK16 PKNOX1 GNG5 TMPO NKX2-1 EVA1B PDC THAP11 MLKL STK11 AP4S1 ERC1 TMEM165 MYH7 SUCLA2 MYO19 MED13L UBE2D1 ZNF649 CROT ABCA4 HOXC11 GALNT6 SV2B PLXNA1 ITGA2B SULT1C4 CARD14 CCND2 IGF2BP3 PRSS16 CPSF3 ESYT1 TMEM95 PDXP PREP INPP5D EXOC6B ECT2 YPEL1 COL26A1 CRY2 FGF17 KLRD1 ZSCAN21 FUT6 BRD7 OR2H2 SCAP PCDHB9 FAIM2 CTPS2 IL16 SNRPD3 GTF2I NARS1 SEMA6B TPPP BCLAF1 KLHL24 FAM110D KNTC1 ACSS1 PDHA2 LRFN1 KCNH8 EBF2 SLC15A2 MMRN1 HNRNPH3 NEU2 ABCG5 CHRM5 GPATCH1 TMEM167A MRC2 NALF1 NOP16 UNC45A NDRG1 NEK4 FBRS KSR1 RFXAP CNR2 EXOSC7 CFB GATA5 SMN1 NCR3 ZNF589 MBD2 UTS2 POLL ENAH SCML2 ACTL6A LY9 MMP11 NONO STAT4 GAB1 ZNF563 SMAD4 FGFBP3 TBX15 TMPRSS6 DMAC2L PIAS4 ZIK1 ATP13A2 BACH2 RHO CNTNAP2 PCDHA10 GLP2R PWWP3B COPS9 KHSRP ATF6B TEX261 ZNF107 CHD7 KCNAB2 TNFRSF10B NAB2 TLE5 HOXD3 THOC2 C5orf24 ZNF420 CYP2S1 OSM SCP2 POU3F2 ABAT PMM2 CHIC2 NUP42 XYLB ZNF609 ZNF112 DNAJC18 RRAGB PNPLA6 TNFRSF11A PPP2R5A HES6 HIRIP3 SOCS4 VCAN ANO10 CLDN19 KIRREL1 GRM4 TAS2R10 SBSN HEMGN MTA2 CHRND CHRNE CTBS DBNDD1 CALCRL SATB1 AASS MNX1 SGCE C1QTNF12 TAGLN2 MGA ZNF318 GDF3 USP12 SPTLC2 DEFB1 GATAD1 TLE3 KLHDC8A FZD2 ZNF662 SPAM1 CNOT3 ZNF467 ELK3 NR2E3 FLT4 FAM222A ADAM32 RHAG PNRC1 DENND2A ZNF766 SERPINB7 CDCA5 CORO2B UTP3 TCEAL1 ZNF84 PKHD1 SURF2 MAPDA CSF3R CRYGC GAREM2 PSKH1 ZNF230 TBC1D9 ILF3 TNFRSF12A DIPK1B GDI1 NLGN1 ZBTB39 KRT24 ABCA3 BARHL1 ZSCAN9 CNTFR SEMA4A PRDM1 LCK OXER1 CTNNB1 BCL2L10 PRKDC RETREG2 KCNJ12 HELZ2 PITX1 MROH8 P3H1 SCNN1D ARHGEF12 LRRC43 RIN1 SF3A3 ANKFY1 SCG3 ARPC5 CHD2 GATA1 GRIN1 ZNF444 KLHL27 P2RX7 TADA1 ITGB6 RAB43 SLC29A2 ARHGAP35 FNDC3B RNASEH2A IGLL1 CCN4 BASP1 SLAMF9 SRSF11 OR5M11 CRHR2 CEP250 VWA5B2 PTGFRN MAGEC2 CDHR1 GRIK1 ZNF140 NACC1 FERMT1 MAN2C1 TINAGL1 FGD6 REG3A CNN1 DCHS1 MED21 AIF1 RIN2 GRIA3 LILRA4 MAP3K9 DLL4 SERPINA3 IL17RE PLXNB1 MTOR SPAG9 CDH16 SUPV3L1 MTFR1 GIMAP2 MCEMP1 TFE3 AP1M2 GSC2 OR7C2 MT1G RAB5C DOK2 ATAD2B SACK1E ALS2CL TFAP4 LINGO1 AGFG2 MYBPC3 ZNF439 APBB2 KIAA1586 CYP4F8 CIB1 AVPR1A LIN9 MECOM MIB2 NPC2 WDR90 NR0B2 COMP CYGB KLK4 OSTF1 SEMG1 ZNF555 YTHDC2 RIPPLY2 WNK1 GNAS KLHL35 TACC3 ABHD18 DUSP8 LIAS SGMS1 CREB3L4 EIF4E3 LRIG1 ZNF133 TAS2R1 ARIH1 HLTF SPTBN2 KLHL23 ELF3 ASTE1 SPSB4 TMEM147 KRABD4 HPN PDCD11 MAPK1IP1L DEFA6 CST1 KCND3 RAD9B KMT2A USP3 ZNF449 HDGFL1 TLE4 ZNF155 PTCD3 SMIM3 CHPF2 VASP RBL1 EPC2 CDC20 HACD2 ZNF253 PTPRT UIMC1 TAF5 CERK ASMT NKX2-8 MYNN ADNP DPAGT1 LNPK ORC1 TKTL1 LAMTOR2 TGIF1 RPAP2 GPBP1 NAA40 CENPM C1RL HTR3A SERPINB13 PLXDC2 LINS1 GALNT8 RICTOR ZNF713 PATZ1 BAHCC1 ZNF25 MED13 SPINK5 H6PD FSTL4 SLC7A11 RPUSD1 AATF LYPD1 PNMA8A CHRM4 RNF146 NCOA3 ACACB CHRNB2 PSG7 PDCD5 XYLT1 DR1 UBN1 SYNCRIP ZNF559 PLCG2 PHF20 SH3GLB1 PLEKHG3 PPP1R10 BRD3 TRIM3 DMBX1 NACAD RNF125 NR2C2AP UPF3B ZIM2 RAF1 NDUFA3 ANAPC10 TPSG1 RAD51D AP2S1 SPN SCAMP4 RBM10 ZCCHC8 RRP9 ARK2N ADGRL3 TGDS HEYL UTP4 EPRS1 C10orf67 BFSP2 EMSY PCDH9 TAOK1 GH1 ZNF10 CEP44 SCRN3 TUBGCP6 ADHFE1 TOMM40 FABP2 KDM4B MTMR10 SCAND1 FOXG1 HSPBP1 DPF3 UGCG KMT5B DDAH2 EHD4 CSTF3 NOL4 ZCCHC14 OS9 SIX4 CD79A LAD1 PTPN21 DNM3 SCN3A RFX7 RET

Column: 41419_2023_5788_MOESM3_ESM.txt--Unnamed_142
Caption: on five independent GBM expression datasets for all the human TFs [33] (Supplementary Table **S2**)  Supplementary Table S2
Genes (774): SSC4D PCGF3 DNASE2 ZBTB7B PTMS HOXD13 RBPJ TIMP1 LIMS1 ZFR C8G ENO2 AXL GTF2F1 BRWD1 RMDN3 ANXA5 UBAP2 LRRC27 MPP3 FAT2 ACTR3 CDSN MPIG6B ATP5MJ NPC2 VPS45 RHAG SF3B1 PAX5 KANSL3 ZNF236 ACO1 FZD9 C6orf136 ZNF706 LHX3 HGFAC NCAM1 SLC37A3 CCDC174 H3-3B CHRNA4 ESR2 TCEAL2 NXN TNRC6B SRF SRPK2 IL17RB IL13 ZNF471 CDK8 JPH2 PAPOLG ZNF696 ZNF573 RBM5 CENPA SPATA3 ZNF738 PRSS50 PHF2 EPS15L1 AMELY LONRF1 CHRND OSBPL8 NKIRAS2 APOF ARL14EP PTPRZ1 CRNN IMP3 C6orf89 CNGB1 PYY CCDC22 CCDC62 GZMM EPS8 VPREB3 DICER1 FBXL12 TFRC NRP1 SYT9 PDE4C GFOD2 AIF1 TLE2 MEF2B FLNC R3HDM2 SPAST SLC41A2 DNHD1 POLR2F DDX6 CLEC4M HDAC10 RLIM PIMREG GET3 TNRC6A TIPARP NFIX ZBTB32 MGAT5 ARHGEF12 KDF1 YWHAG ZNF700 ITGB8 TREM1 SERPINB13 CIDEA UBXN7 CHRNA2 CFI TJP3 PLCD3 ZNF776 ASIC3 CD63 ATOH8 ERCC4 ZNF227 LARGE1 KCNC2 SNX16 AKR1B1 ATXN3L MUC5B P2RX2 SLC30A2 NOL4L MYO9A NPAT CANT1 S1PR3 TBC1D19 CSF2 PCGF5 CBLN1 SLC15A4 ESRRB PYCR3 FOXO1 LIME1 GHSR EXOSC7 ZNF789 CDH7 MYC CSNK2A2 C1S CUEDC1 RBM26 CACHD1 MUL1 GLI4 YEATS4 TAX1BP1 FAM20A POLR1A GPATCH2L NAE1 ZNF623 HMG20B VAV2 IRF2BP1 SLC6A5 ARL6IP6 ARMCX4 MEX3C RAD23A STRN OR8K3 SSPN ATP5F1E STAT5B ANP32E TSPEAR TARBP2 TRMT13 ULK3 CEACAM21 TNFRSF14 CRKL PAK3 GK2 RHBG PLCXD2 HPCA DOK6 ADRA1D CEP43 ZNF684 WDSUB1 AKAP8 FSTL3 GUCA2B DEXI IFT22 SEC31B MRPL1 BTG1 CIDEB GTSE1 OSMR ST6GALNAC4 AKAP11 SUPT4H1 HNF4G TRAP1 TMEM9 ERAL1 L3MBTL1 YIPF2 OGFOD1 RBM24 CBL ABCC5 ZNF300 SLC4A2 GUCA2A TG ZRSR2 ZNF461 TFF1 SYNJ2BP C11orf68 ZNF483 SUGP2 RBMS1 VMA21 NUP54 DDB2 FOXN1 MRPL21 RNF146 PI15 ADSL SPIN3 TIGD6 NEDD1 SH3YL1 ARHGAP24 CXCL17 CENPF AQP4 PRSS8 DARS1 ZNF331 AMOTL2 MSL3 FPR3 CAND1 AIM2 KCTD20 MNX1 MYBBP1A PLEKHB2 PLIN1 SMARCB1 MYO1F KRIT1 CHMP2A INTS9 TNFRSF13B STXBP1 H2AX VDAC1 HNRNPA3 DENR PTK6 LRP6 PHLPP2 NGF RNASEH2A MBOAT7 ZNF530 TMEM14A GADD45A CDKN2AIP CCDC150 EPPIN MTMR8 LUZP1 SAT1 LDB2 FOXD2 KCNC1 GNAI1 MED22 RWDD3 CYP1A1 SOX21 DDX18 FAM204A SMARCA1 SLC52A3 SBF2 IDUA TMIGD2 UST NOTCH1 MAP2K7 SP1 LILRB1 MBD5 SOX5 ZNF780B DZIP1L CSH2 MOB3C SRR ZNF280B DLG5 NEK10 RBMXL2 PTGER1 TMEM181 YWHAE LMOD1 RAB14 NEK4 CENPQ SLC8B1 TSPAN10 GYG1 TMEM184A ZNF607 NR1H2 PRR14L HAPSTR1 IL37 ZNF184 PRAMEF12 PGAP1 RECQL4 HTR3B NEUROG1 TAF9B SYP CYP2A6 ZHX2 ZNF382 SNAP91 IFNGR2 YAF2 EP300 RNF2 CCNB1 PNRC2 WRAP53 CPSF4 MCAM CRLF2 RAI2 GPR108 TNFRSF8 LGI3 PRTFDC1 CLCN7 SNRPD3 OTUB1 C8B S1PR2 LMO4 ZNF160 SSH2 AMPD3 GTF3C1 KAT5 POLG2 POLR3G TAB1 TGM3 TAS2R7 GANC ATP6V1A ZSCAN12 AOX1 TRUB1 CENPV PPIC FCHO1 HOXC8 SOX4 CERK FAU CCL7 AUTS2 AGO2 MTMR9 PRPF38B GNS ZNF426 BCS1L TCEAL3 ACOX3 SAG LYZ KLF12 APH1A MAU2 DET1 NEUROD2 ETV1 PLCB2 PQBP1 CRHBP TNFRSF21 SCAF1 IVL HNRNPK CSTF3 ITGB6 BCL7A SDR16C5 MEI1 TNP1 CRNKL1 SPIB MYBL2 GRPEL2 TLX1 PDGFC SLC30A9 AKT1 BEND7 ZBTB18 NECTIN1 CC2D1A PPP1R12A MUC2 PDK1 CFP MUC3B AMN1 KCTD2 SERBP1 GIMAP7 NHLH1 ZNF575 CXCL5 SEPSECS SPIRE2 CABP5 COL28A1 GSPT1 SLC5A1 B3GNT4 AFG2B GART DDX39A ZNF713 DBF4B TULP3 MAPK8IP1 KRABD2 DCC MTA1 TMEM54 ATP8A1 PKNOX1 LACTB LGALS14 COPA EHD2 RWDD2A PUM2 CEP78 DNAL4 VEGFA PPIL6 HIP1 SEMA4B NXPH4 TAF10 KCNA2 VPS72 NEU1 SENP7 OTC RPS3 ACSM5 KIF21B TMX3 ANAPC2 NUP35 CPLANE1 DCAF5 KHNYN CNOT6 KRT74 CCDC167 CXCR5 ZXDC SLAMF1 DPYS TOPORS GCNT1 BRD3 GCC2 RUNX1 ZER1 ACTL7A SLC17A2 INS HSD17B3 EMP3 CCNL2 CPQ ZNF274 PSG3 BCL9 SPACA9 ATL3 ZNF527 GIPR PRSS33 RMND5A TTLL3 TMEM273 NR5A1 GPR27 ATP6V0A2 KLRF1 BDH1 PDCD1 POMGNT1 SEC14L3 ROCK2 LMO1 TMPRSS6 ZSCAN26 SMTNL1 ADAMTS20 RFTN2 MT1M DYRK1B ZBTB35 ANKRD60 NCOA3 TMEM106B GJA9 GPC5 SPAM1 ZMYND10 VMP1 KIRREL1 HECTD1 TMEM80 SMARCAD1 PIK3CD FPR1 MRM3 SRGAP1 PHKG2 SERPINA10 MYADM PSAP GFI1B SMOX PARP16 LPO ZNF479 CREG2 ZCCHC10 EPO PMS1 ZNF223 TOR4A PKNOX2 KDM5B RNF20 KCNAB1 OS9 ZNF548 ABCB5 CUL9 PITX3 ACP4 ACE2 USP22 ASAP2 TELO2 POLH BRD4 FLRT1 ARL1 CERS2 NDUFAF4 IRF5 COX19 ECHDC2 AKR1C4 WEE1 BAG5 ZNRF3 ALKBH2 ANKLE2 ZBED4 SPTB TLE1 TRIM45 CYBB KLHL22 ZNF783 LPAR1 RAB32 PRKCZ OGA BAIAP2 STEAP3 OTUD7A COL10A1 FAM107A REN SLC50A1 RNF208 TNC ODAD4 SLC4A5 RIN3 PDK2 GALNT16 WNT6 GNRH2 CD244 BCAR1 MAGEA10 POU2F2 TSFM MRNIP GH2 TSC1 SLC43A3 SMG8 CHRNE ZFP1 CHMP4A DLK1 HS3ST4 OGDH NAB1 C19orf18 THAP9 DNAJC3 TRIM6 HCK BMPR1B DMRT1 B3GNT8 ZNF253 RUNDC3B ELOB NIPAL2 CST6 HSPA6 RPP40 DAPK1 ZNF276 BPHL TMEM222 PKP1 BUD31 CLCA2 TNNI1 CYP2B6 BRCA1 EFHC1 KLHL13 PROM2 PDC OSBPL10 R3HCC1L FOXP4 DCHS2 THRB CPT1C ERF ITGAL UCP3 FNDC3B BCL2L10 BPTF SMG6 C5AR1 BEX1 PAQR8 AGXT SPEN TEX9 STT3A ANKS4B CTSZ CELF3 TPD52L2 ZNF26 FTSJ3 BORCS6 C3AR1 FBXO10 FGB TNFSF11 CHD4 WDR73 KMT2A DNAJC13 ZP3 CHMP1B NMUR1 THOC1 ZDHHC18 MCOLN3 RANBP3 HSF2 CREBBP PRMT7 HOXD12 TFF2 TRIR TNNI3 RNF25 TJP2 TBCD MUTYH CHD6 AOAH SAMHD1 TYW1 CTDP1 LYZL4 ADGRA3 ADAM10 LAD1 RAB33B FRS3 ZNF714 CD93 GNRHR KLF17 PMEL NR1I2 DNAH11 LPIN1 JOSD2 DNAJC17 A4GNT ZSCAN16 ZNF551 MRPL55 PTGER4 PACC1 ZNF532 KCNIP2 TSPAN6 KPTN RORC EMP1 MGAT1 HNF1A NDUFB7 PDE1A GCH1 FUT6 ZNF599 GEM MROH2B ZNF366

Column: 41419_2023_5788_MOESM3_ESM.txt--Unnamed_143
Caption: on five independent GBM expression datasets for all the human TFs [33] (Supplementary Table **S2**)  Supplementary Table S2
Genes (781): NTRK3 MIS18A RAB3GAP1 HSPB2 TEAD1 CFAP298 SSTR3 HNRNPR TMEM119 FTSJ1 CHRNA4 MTCH1 ARNT2 RNF139 SH3GL3 BRWD1 CACNB4 NCR1 TNFAIP6 DEPDC7 DSCAM ETNK2 MBD3 KLK2 UST MACROH2A2 DOCK4 EZH2 DNAJB12 FEM1B GLRA1 MYB SNRPG BCL9L VWA3A HMGXB4 ZNF562 GZMM WIPI1 PRKCI SLITRK5 ALX3 CHRND CA6 EIF1AX TYRO3 IDUA SLC39A8 QTRT1 CFAP61 FCHSD2 ABHD18 KIAA0408 PPM1D SMCR8 IL24 SOD2 COX7A2 FFAR1 GLO1 PAX1 CEP104 KLF15 ZNF599 PDK3 TXNRD2 KHSRP KCNIP2 ZNF136 DHX8 VPS13C IGFBP2 CTBP2 NXN TOP3A BIN1 PKN2 H3-4 ZNF292 GLP1R ZNF273 CLGN ANAPC10 SEMA3D ZNF10 MUC5B GUCA2B SLC16A5 FUT1 TMEM267 JAM2 USF2 GCDH GINS3 RNASET2 ZNF689 SLX4IP GALNT13 HTR5A GJA5 MASTL CHPT1 PRPF31 TIMM44 PLEKHO2 GCNT1 CABP4 CLSTN1 CLEC3A SERPINB4 NFX1 NR1H3 ZCCHC4 NFKB1 COL6A1 KIDINS220 EDC3 TM9SF3 SCYL3 TAX1BP3 RAP2A MYF6 GIN1 C1RL TM4SF1 PAK5 CARMIL3 GSKIP ZBTB32 PIWIL2 RNF41 ZNF586 TRIB2 KCTD5 ALMS1 RABGGTB TMEM33 TMEM97 CTSZ CKB ZNF287 TCF3 PABPN1 SCAND1 SIAH1 UBXN1 ZNF566 HIC1 HRH1 DEFA6 TACR3 CREB3L4 EPB41L1 TRMT2A ZNF784 RRAGD RFX7 BMP8A NAA16 GBP1 MAPKAPK2 ZDHHC20 CD177 FBXO11 PTK6 CYP2C18 PHC2 FUBP3 EEF2 ASCL1 IL36RN ARPC1B VAPA MAB21L3 IL17B KCND3 GPR17 OBI1 PRELID3A ANKFN1 VRK3 POLG2 LAMTOR5 PFDN4 SLC12A5 MYL11 PSME3 ZMYND11 GUCA1B NDRG4 PHB1 CEACAM1 SLC6A4 MTSS2 NUP43 HPCAL4 MAD2L2 MFSD12 PLEK2 TAF1 NES FZD7 ZNF558 MTERF2 NKX2-8 APH1A FAM13C CHIA MUC5AC EZR SLC35C1 TGM6 BUB1 NET1 RNF115 NTN3 CRY2 LTO1 TYROBP CAPN15 THAP2 TNNT1 ZBTB11 B3GNT6 ADRB1 NFIX H1-1 HS3ST6 DNMT1 DOHH MTFR2 RAVER2 CLCA1 GHRH DCLK2 CMTR2 TBR1 DNAAF11 TPST2 SUCLG1 ZNF211 DKKL1 RNF186 CHTF18 INPP5B SLIT3 ZNF577 RHPN1 ZNF85 PABPC4 THUMPD1 ACTN4 TSC22D2 TMA16 JAK3 CFAP410 SLCO4A1 DDI2 JMJD1C SLC13A1 GLG1 PBX2 CLEC5A FRMD4B DGKB NGFR STX4 REV1 SLC6A3 SEC61G PELI3 TXLNB DND1 EMSY UROC1 COX7A1 WSB2 SOX11 GJC2 B3GALT1 SDHAF3 ITGAX ZNF77 HJURP DDN TAF1C TSR2 RXRB MPP3 TCP1 SREK1 CIB1 AKAP5 TOB1 HIVEP3 SPATA31E1 IFITM5 CHRNB1 CD24 ELFN2 FYB1 RABGAP1L UGT3A1 ANGPT4 CNKSR1 DDX27 TCTN2 GHSR NXF3 SPDYE1 CBARP NPHS1 SCRT1 GABARAP FOXO4 ZSCAN2 PEX2 GRAMD2B DROSHA TMEM143 PCNX2 CNGB1 PAG1 CSPP1 RNF126 ELOA2 STRIP1 KLHL2 DOT1L DNAAF3 BEND3 PAQR8 VIM TACR1 TPD52L2 LRRC3 CHAF1A DHX16 TM2D1 ACSM1 TM9SF1 PROKR2 DCP1B LRRC46 ATE1 PRPF38A ANG MMP26 EDN2 BCL2L14 DNAJC27 ZNF540 TPSD1 TRPM2 ZMYM4 TNKS2 UPK3A FAT2 ALDH7A1 PFKFB4 REPS1 TARBP1 TMEM41B CCDC91 TMEM18 TBKBP1 CLASP1 RIPK2 BMP10 GATA1 KCNC2 NECTIN4 RBCK1 NR2C2 OSCAR RNF17 HNF1B GP2 ACOT9 TMEM248 SLC35A3 HUS1B SSUH2 SIKE1 CDH8 DYNC1I1 SON YY1AP1 GGA2 ZNF180 RBM12B SAP30 RASGRP2 TIMP1 ATXN2L MLLT1 AP3B2 FGF20 ZFHX2 CDC20B SCGB1A1 ARF6 CACNA1F TOB2 UIMC1 CTDSPL KLRK1 PKHD1 FAM110B CDK18 NLRP4 EXOSC2 CEACAM19 GFRA4 TIGD3 GUSB NDRG1 ITGB8 PTPRT RBM4B PLN ACTL7A PCNX3 GCFC2 TMEM147 ADGRL3 FGFBP3 DDR2 EPPIN CYP2A6 RIMKLB NPFFR1 SLC35A4 ERH BBC3 HIRA LSM14A RO60 CCNA2 AGO2 ZNF346 GAPT CSF2 PPAN SUPT16H NKRF TSPAN1 ZNF776 ZNF783 ARMCX3 ADGRE1 POLR2H SBK1 PIK3AP1 RHAG RNF103 DUOX2 LTB MID1IP1 CLU HIF1A CENPF GIMAP4 PLEKHM1 CDSN EDRF1 CIITA AVPR1B PCYOX1L LGALS2 DRD2 PEA15 YPEL4 ADAT3 ERCC1 PDP2 CASP6 SRRM2 GJA8 XRCC1 PRR14 FGF21 TNPO1 NUCB1 HPR ZMIZ2 GJC1 OSTF1 SCRIB PTGIR AKT2 HOXD3 IGL TCF7L2 TPX2 RPH3AL UBOX5 MRPL28 TIMM10 CACNG4 UBR4 CDC27 WDR27 ANKRD46 OTOR CCNB2 PSMG2 DCAF7 KCNS1 DLX4 TRIM33 ANO9 VTN ZNF569 ATXN7L2 VCL ARPC4 YPEL3 DOC2A NOTCH2 EIF3B CEACAM3 SOCS3 VARS1 ARHGAP10 GDPD2 CPT1A TARDBP PREP GPR45 PDE4C LPP NMNAT2 NABP1 LCP2 LLGL1 ORM1 RRM2 ACAD8 PTPA CDAN1 PEX14 PYCARD LUZP4 P2RY4 ARMCX4 C7orf25 ALPI CDX4 CAMSAP2 DNAJC2 TSNARE1 SH3GL2 A1CF UCN2 TUBD1 TIRAP CASP10 DGKZ ZNF112 ZNF280A TGFBRAP1 CABP2 KCNIP1 CEP20 SLC28A1 BICRAL BID MED29 MAST3 POLR2K SRFBP1 FXYD4 KIZ TSPAN32 ATF7IP SLC24A1 SKP1 B3GNT2 ALKBH1 CLDN10 BCCIP SIRPD SEC13 RICTOR UFD1 APPL1 EYA2 UBE2D2 POLR2B FGFR2 MOSPD2 PLXNA4 PDCD5 EPN1 FGF19 CRP AEBP1 FRS3 SLC7A4 REV3L SOCS4 PITX3 ZFP3 SCN3A RASL10A SRGAP2 MT3 LRP3 ZNF664 CKM DPH5 CPNE7 GRB14 ZNF7 PPRC1 RSPRY1 KAT5 ACADM PLXNA3 XXYLT1 CHTF8 RIPK4 SH2B3 CEL PRNP CRIP2 ZNF578 EMILIN1 GXYLT1 THADA KMT5B RUFY3 SASS6 UPF2 BRD2 SAMD10 FOXN2 MYCL SPDEF PKLR LIMK1 MAP3K11 CACTIN NAALADL1 FANCG VPS37B CD3G NFAT5 CREBBP FXR1 TNK2 ZNF559 PSPC1 STK17A PRRX1 CA5A BTBD3 SYNM ZNF229 ZNF585A RIN2 ZNF843 PROM2 HCFC1 PRRT2 HOXD4 CXCR5 STATH MED24 PHF21B ZNF197 RNASEK SLC39A2 LCN1 SCAF4 RNF113A NRL DCUN1D2 ZHX3 ZNF281 ZNF638 KCNA2 PNRC1 NONO QKI CDK11A APOA5 POLR1H XRCC4 RUNDC3A BGN LAS1L DNASE1L1 CDH18 RGS16 RPS6KA6 PNISR ADGRL1 PLEKHF1 ZNF800 SH2D1A RGS14 FAM117A TRIM31 CYP4Z1 SLC24A2 ZNF140 RPS11 UTP15 TP53TG5 TRPM3 ZSCAN16 FAM50A BBS10 CALML5 GKN1 ACVRL1 TGIF2 VLDLR CPA2 ITGA2B ZNF75A LRRC43 TROAP NOL8 C20orf96 OR8D1 MLKL SETD1A SPINK4 PAK4 FANCA ZCCHC9 ULK3 FAM193A CRTAC1 IFNW1 SUPT4H1 NMD3 ALDH16A1 TUBG2 PRSS22 CLK1 KLHL40 RUNX2 SLC26A8 STING1 GPS2 CBLN4 ZAP70 TCEAL3 AMN PLXND1 TMEM217 IFNB1 PYGL MAZ PLAGL2 TRIM26 MAPK7 HHLA2 ZNF92 CRMP1 SATB1 DONSON MLN KAT6B SOX9 PPP4C ADRA1D PPIG DENND5B DCUN1D1 DLL4 LNPEP PLPPR2 CKAP2L GSE1 DSG3 FXYD3

Column: 41419_2023_5788_MOESM3_ESM.txt--Unnamed_144
Caption: on five independent GBM expression datasets for all the human TFs [33] (Supplementary Table **S2**)  Supplementary Table S2
Genes (786): TBX3 AFF3 OSGEPL1 LY9 RAB5C DHX34 DLK1 DESI1 DPYSL4 DHTKD1 MYL11 TAF1B CEACAM5 DMTN TNFAIP8 LSMEM2 DNAH10 QTMAN PKNOX1 INTS6 EXOSC4 RWDD2A GAST RUNX3 SPAG1 KCNIP1 SIPA1L2 KRAS WNK1 LLGL1 CLCF1 LYLDT1 FNDC5 PAFAH1B3 SUN5 CCDC82 LUZP4 LHB KLRG1 IL1RN LAT2 CCNE2 CDCA7L NDST4 CPN1 FUT9 ARID2 CA10 TMT1B DMRTA2 TFF2 CAPN13 ZNF426 KCNH4 PGK1 ZNF524 DUOX2 CREG2 FBRS DLEU7 BAG5 PXK KIAA0930 SOCS1 NKX2-2 PITX3 FCGRT PPARG ZFP14 MMP16 CPT1C ETV1 OR10J1 ZNF439 DNASE1 HNRNPK ADAM19 BLOC1S5 HTN1 PELP1 CST1 HCFC1R1 NAPRT ROS1 BCLAF3 UAP1 SLITRK2 LGI3 CDK16 THOC2 ELOC RANBP2 CADM2 TBX21 DUX1 DAO IFI30 CRYGC CRB1 STIL NRSN1 TPBG TUBG2 BPIFA1 KCNC3 NOTCH3 DTD2 PTGIR MPG EFEMP2 ZSCAN20 A4GALT CDKL3 COPS5 FGFR1 RPRD1B HSPA4 C19orf25 MTMR1 DNAH9 FRS2 SON APOC3 PYY TMEM31 DGKG KLF16 SARAF CLTCL1 ARMCX1 SBK1 AHCYL1 U2AF2 TMT1A EVA1B UBN2 TRARG1 APOBEC3G MYH13 SYNE2 UEVLD ZFYVE27 DDX11 SLBP TESPA1 USP2 WDR59 CADM4 EFHC2 LRFN4 GJB3 ACAA2 ZNF823 MLX GPX8 CYGB PAX5 RGS7 TPR ALAS2 HSPBP1 TRIM8 PGLYRP4 SULT1C4 GNL3L ZNF232 NADK ORC5 B3GNT6 GDAP1L1 TMEM181 CD300C NYX IL1RAPL2 EPC2 IGLL1 TENT4A GSC2 NR2F6 KCNJ12 INSL3 H1-0 SLC27A3 TRPA1 ZNF704 LRCH4 KAT2A HCAR2 EDIL3 RGS1 SH3PXD2B FOXA2 ZNF10 MTOR SYT10 REM2 JOSD2 ZC3H14 ANKRD36 NNT ZNF114 VRTN ATAT1 UBE2D3 DLX6 ZNF93 GBP2 ANKMY2 PEG3 SEC16A ZFP37 P4HA2 PRX ACACB DALRD3 IGFALS FUBP1 TMC6 CELA2B PARP10 TTC23 PDIK1L POFUT4 IZUMO4 MILR1 XPNPEP2 PPP3CC FHOD1 ZXDB IL5RA ZNF77 NEMF PPIF SAPCD2 RBM38 INTS1 PTGDS BBC3 ADNP LRRC73 H6PD PAX8 FSTL4 CD3E POU3F1 CBLL1 ZNF609 MPV17L CARD14 NACC2 ZNF141 SLC25A27 C6orf136 TUBGCP2 TMPRSS6 DPP7 IGSF5 REST SS18 BRPF1 TUBGCP4 CPSF3 ANP32B RNF41 NR4A2 SHPRH LRIG2 ESRRG PGS1 PI3 UTP15 MSN TAF6L THOP1 RDH16 ERC1 CEBPZ MED26 SORBS3 ZNF574 SUN2 OR3A3 MICB POLH CEP70 GNMT MT1G CD86 ARK2C GSTM4 STEAP3 AUTS2 NADSYN1 ZNF543 PSMB5 ZMPSTE24 MYT1 COL19A1 TMEM70 ZNF576 KIDINS220 FOXO4 CDR2 ZNF608 CIDEA SMARCA4 PDPN DYNC1H1 ZNF787 SAMD4B CRHR2 CLIC1 MED12 NIPBL GCG TRIM52 HSPE1 NUAK1 UTS2R ARLN FLYWCH2 FAM174C CALHM6 HPN LTA GOSR1 EIF1 METTL8 CBLC TBR1 TRAPPC1 AMZ1 ZNF92 TAF8 ATN1 MAD2L1BP PAK4 DUT LMNTD1 TTLL10 ZNF671 TRIM28 FGL1 PI4KA TECTA HYAL1 PCNX1 GGN NSUN6 PRSS2 CFAP95 NSUN4 TFCP2 ZNF384 PIP4K2B CD200R1 GPX3 C7 RNPS1 CCDC117 FCRL2 PRPF8 FAM76B CA12 WDR62 NR0B2 SUSD5 ADARB2 IGF2BP3 CAMP GPR135 CLEC5A THAP2 RC3H2 CPN2 SPAST CHRNA2 SF1 RBM41 CD96 SLC10A7 LRCH3 BRF1 SLC27A4 GJC2 UBE2B IGFBP5 BEST2 BANF1 ZNF583 TMEM243 CREB1 FGFR4 SMOC1 GON7 TPM1 CTDNEP1 ARHGAP24 BACH1 LARP4B ACTG1 IKZF4 UPK1A UCP3 RNF135 NR1I2 ESRP2 GPR32 SNX13 TSPO2 MPL VPS16 ALOX5 BPNT1 UCKL1 SLC15A1 GLP2R DUSP16 CUL4A CLASRP ETAA1 GLYAT ST8SIA1 DLX5 BNIP2 SSX5 ADAT3 MED16 FANCC HDAC5 HES2 TULP3 YTHDC1 NPHS1 DENND1C MAL P2RY1 KLC3 RUNX2 RNF186 PLEKHG3 LMAN1L TENT5A USF2 CLDN18 GHR RPS25 POFUT2 STAU1 C6orf141 FAM111A DDX27 LMCD1 TTC21B CA1 C14orf180 GABPB1 KLHL23 ZNF575 PPIA BCAT1 EXOC3 GPR4 UBR4 ADD2 BBS4 ARPP19 ZBTB7B RNF34 HRH3 GCM1 TBL2 EP300 PLA2G3 KIZ STUB1 SLC5A2 CEP68 CBX2 NELFCD PI4K2B ELF2 KIF1C KCNC2 BMP8A ZNF763 UBE2Q2 DNMT1 SCYL3 CEACAM7 SLC39A5 TERF1 EMP3 CAV3 IL26 DLL1 RBPMS2 TRPM5 MUC13 ADAMTS12 SFT2D2 CLVS1 DOP1A PRRC2A POU5F2 CNTFR RNF122 TYK2 POPDC3 ANKRD1 SP4 MORN5 LXN DDX60L SLC19A1 KIN NR1H4 MYBPC2 SPHK2 KIFC1 SEMA6C SARDH CD6 FAM193A KATNIP TNKS2 GNL2 TLX1 HDAC4 HOXB1 SLC44A5 HOXB13 CRP ZNF480 ARHGAP4 EIF4G1 MMP11 RTKN2 SYCP2L OTUD5 DEFB121 USP34 TAOK1 ABHD11 PRDM7 CKM GZMM YBX2 MS4A7 LGALS2 CCL22 SLFN5 VASH1 PRRC1 ZBTB5 TPSG1 ITGAX NDC80 POLDIP3 CNNM4 GLA TMEM161B GAD2 CFI SETMAR KHNYN STING1 TOPBP1 ZNF358 FAM171A1 NEUROG2 APOO CACNA1A DDIT4L BTAF1 CCT5 ZNF567 TULP4 KLK8 CTSW BMP10 DEF6 MNMIP1 PLAUR ALG6 CWF19L1 TXLNB ZFR2 SPINK1 ADCY1 SP1 CNNM2 HIF1AN MFSD12 YES1 HECW1 ANKRD50 SHLD2 MBD1 CSNK2A2 CNGB1 ZNF225 HS3ST3A1 HEYL VEZF1 PPP1R1B CSMD1 DNAJB14 H4C4 TXNRD2 AVP TMCC1 CA5B BARD1 ZNF14 ADAM29 AP1B1 MTCL2 MEX3D ASH1L PMM1 LHFPL2 FUT2 RIPOR3 NEK1 CTCFL SPINK5 RSRC2 GPR21 RNF166 ODC1 NFIA TMEM121B SIX2 TBCD MS4A2 SLC29A3 CD93 ELOVL7 SH3BP5L TPPP2 BMS1 SLC6A5 E2F7 KCND3 ZBED3 RFX3 FRMD3 SORBS1 IFT25 ZNF329 NDUFA5 PLG KCTD13 INMT SLC6A2 ANKHD1 ARL5B TARDBP TAF1 CLDN17 NUTM1 PABIR2 FOLR1 CD36 POMC DBR1 CMTM4 SLC16A8 CC2D2A BCL2L15 TSC1 GKN1 RSAD1 ERN2 FAM117B STC1 SLC2A4 UBE2O TDRKH SAE1 PHF20 EIF4E2 RNF128 ZNF184 ATAD5 TM7SF3 NECTIN4 IFT38 ZCCHC10 SLC7A4 TIMM44 MAZ OPRL1 SLC25A5 KAT6B TRAK1 ZNF664 APLF SOCS4 PIGN ZNF44 AMMECR1L PMP22 ZNF765 H2AP TSC22D2 EFNA5 PPCS LILRB2 MRPL18 AKAP10 SERPINB4 NOL3 LECT2 YJU2B PSMC3IP CHRND KIAA1755 ARHGEF1 MTF1 GLP1R EPB41L1 SF3A3 CRH ZNF267 YAF2 HMBOX1 GRIK5 ALX4 ACTL6A FAF1 YTHDF3 BIRC7 ZNF572 ACSM1 TMX4 MYO15A FANCE PLK3 ELAVL1 SLC11A2 ABAT ZNF133 TSPAN9 ZNF660 HOXD13 SELENOI TAF5 ZNF627 CIZ1 H1-4 PRPSAP2 FAM13A VPS9D1 AFDN HMGCS1 CNTROB TMTC3 DNAJC11 VIM CCNB1 B3GNT3 ALDOB ZNF830 ACTL7A H2AC17 GARRE1 ZSCAN10 SPAM1 OSBPL8 RBM5 TIGD7 DLEC1 CRISP1 SNTA1 NUP37 PSTPIP1 PDE6A SOX12 RHBDL1 ING5 HSPG2 YY1AP1 HTATSF1 KLF1

Column: 41419_2023_5788_MOESM3_ESM.txt--Unnamed_145
Caption: on five independent GBM expression datasets for all the human TFs [33] (Supplementary Table **S2**)  Supplementary Table S2
Genes (788): KCTD17 TMEM192 SOX4 ANXA1 ETAA1 TET2 CXCR3 TXNDC16 ALDH1A2 CRX BFSP1 ZCCHC14 DNM2 CDRT4 VAV3 NLRX1 HOGA1 AHNAK2 PGLYRP3 PHF6 NUP62 PCF11 XPNPEP2 CDKL5 SMARCD1 GDF2 COL1A1 C1RL RBM4 POLR2E MTF2 MMUT CCDC177 S100A16 HTR2A LHX1 DENND5B SFRP1 RARG EIF1AX RCOR2 NT5E UBA1 PAIP1 ZCWPW1 CRYBB3 ABL2 TOLLIP MLH3 INF2 BLOC1S4 GPKOW GALNT1 FER HNRNPH2 GNPAT SMARCA4 BEGAIN ODAD3 HDAC4 TMEM171 TRMT10A KCNN1 GNAI3 ZFAND3 PTPN4 SH2B3 ZNF532 BPIFA1 NDUFA7 BMP10 ZSCAN18 EIF1 LGTN GTPBP4 HADHB BANF2 SENP7 HYAL3 TMEM61 SMPDL3B KLHL21 RC3H2 CRAMP1 TRAF4 PPARG ESRP2 SPATA12 ATP2A2 ZNF782 DEPDC1 GABARAPL2 RTL8C AADAT GIMAP4 EMILIN3 MYEF2 ARPP21 PTH2 CNTRL VWCE AQP2 CLDN9 LGI1 KIF2A ARL4A ZNRF4 CCDC70 RASIP1 ABCA2 TESK1 FGFR4 CHDH ZNF83 ESRRB FAM131B RIMS4 PRICKLE3 CA7 CHST13 IGFBP7 SNX32 LIME1 SKAP1 ATP7A ZNF629 REPS2 DENND2B KCNJ5 ABCC5 DVL1 ZBBX PRELID3A CNGB3 KLK2 ZNF84 ZER1 KLK1 TSPAN16 ANKRD55 THBD ERF TRPC6 S100A4 HUS1 DES SLC44A2 ZNF347 PLD3 TUBAL3 FSHB MAB21L1 RUNX2 RDH16 HNRNPUL2 HLA-DOA PRPSAP2 CRYAA DENND5A GDF3 GSK3B HOXD1 VPS37B TCP1 MYOZ1 MYBPC1 SPAG9 ZNF443 DHX15 GMEB2 NDUFA11 RAB38 TTC28 CFAP184 OR10J1 SOX6 RBBP6 ZNF653 UNC45A CACNA2D4 LOXL3 VN1R1 PARM1 EFNA5 NOC3L DBT RALGAPA1 SERPINB4 CDK4 SYNPO TTC3 HSF2 ADSL LHB BBS4 PLA2G5 GOLM1 IGFBP6 KY HMGCR HIF1A DNAAF3 ZNF599 KMT5B SHANK2 IBA57 CDX1 SRPK2 CLDN7 GPR12 CHST12 VPS13B IL31RA FMC1 CRY1 CUX2 SH3YL1 TRIM40 MRM2 TUBB6 SRCAP BCAS2 CLTRN CLDN17 SDK2 TCF15 ZNF614 RBMXL2 LHX6 CEACAM4 FOLH1 PTPRH GFPT1 NOVA1 SCUBE1 ROCK1 BTF3 GATA1 YBX3 OGA VARS2 NEUROG2 DKC1 CCNT2 CTF1 APOA5 SP4 ZSCAN26 SARDH IRAG1 EVX1 NOAZFP CYP2E1 SFXN4 FKBP8 KIAA0586 GIMAP1 RHBG RPN2 KCNH4 CDHR5 TRPC5 IL17RD BPTF MTURN WWC2 DNAJC18 VPS33B ZNF672 PFKP CLIP4 EXOC7 GNB3 PNLIPRP2 TSSK3 MORN4 ITGB8 ZNF44 PMM2 IRX5 CCL25 SRRM2 KIF3A LRIG2 BEX4 ALS2CL USP37 LRSAM1 SPIB SFXN1 MKLN1 BDKRB2 C17orf100 PIGR OR4N4 FUT3 CEBPG AFM ZNF281 TRADD NEDD1 MAML1 DDX42 EPB41 SEMA6D SCRT1 MYCT1 MYCN RIMKLB ADRM1 GNRH2 ZNF821 KDM7A KCNB2 IMPDH1 PRPF18 KDELR3 PITX1 TRMT61A ALDH1L2 SYT7 GDI2 MYD88 UBA2 GLMP NFYC VPS72 TCIRG1 POU1F1 MAPK7 TSSK6 ZNF704 PPP6R1 CYP2B6 NABP2 PLIN4 P4HA3 HES1 RNF2 MMP26 PRPH2 FKTN DNMT1 SERPINA4 TRIM33 CHRNE FKRP BTBD7 PAGE5 FKBP10 TACC2 SMOC2 TYW2 P2RX6 CARD11 OTOR CEL ZNF217 CHST15 OGDH DYNLT2 CASP2 AQP6 ZNF438 CCDC85B MBD1 NLRC4 LMAN1 DUSP12 CAND1 SSTR4 ZBTB49 VPS13C ECHDC2 MRPL55 NOLC1 EN1 EFCC1 TOE1 POLR2K GET1 ZNF586 TYK2 FSTL1 RNF19B ZSCAN29 POLR2D PNPLA2 TSPAN32 PCDHA10 ZNF333 TBCE NADSYN1 MAN2A2 AURKB PRODH SAFB2 GFI1B SLC44A1 ZBTB46 INTS1 GALNT2 PTGR3 TENT5A ALCAM LRP5 SLC26A1 HEBP2 KANK1 LIMK1 NR1H3 RIPOR3 GLI4 SRM SENP1 ZNF391 FZR1 ACOX2 RNF10 ABRAXAS1 AP5M1 GNB1L ZNF470 APC ZNF100 RICTOR HMGN4 DLX2 CR1L RNF133 ETV3 ADAM28 CYTH4 ACSS3 RAMP2 OR2S2 HIC2 ABCB7 FOXE1 TGDS CBLC ACTL8 PDIA2 NEK9 CD40 TGFBR1 WDR91 SOX18 SPDL1 TSG101 DOK2 LEMD3 NUP188 HOXB9 CYP17A1 SLC6A13 SUMO1 SSBP1 EMX1 RARA MED1 TAOK2 FPR2 PTPRCAP CEACAM7 TLR6 UBXN4 CCDC12 CORO1B SH3BGRL2 VPS37C CHRNA4 LRRK2 TNNT3 RUNDC1 CPA2 CFAP44 CBARP IFI16 SLCO2B1 UVRAG SH2D3A COQ7 ITGA2B CHGA SLC25A21 MAP7D3 EVI5L ZEB2 RSBN1L DNMT3A ATXN1 SH3GLB2 AGO2 USP4 EIF2S1 SFPQ GMEB1 GPR160 P2RY1 SGCD IDS ARHGEF1 ZFHX2 ZNF606 C17orf58 SMARCC1 LCA5 MTMR1 MXD4 EXOSC6 KIF3B ADGRG3 ZNF99 BEST2 TMED4 EVI5 KCNV1 FYCO1 TRIM36 DZIP3 SLC1A6 CYP4A11 BTAF1 RCAN1 PRDM11 WDR72 MED26 MYOM3 B4GALNT3 TCF4 UTP25 ZNF497 CYP2U1 ATP11B UCK2 TSPYL4 CACNA1D EVA1C ASXL1 SAMD3 PCOLCE ARHGEF9 RXFP3 DNAAF2 ZNF341 MTNAP1 SOX12 PNISR CCDC60 PEBP1 WRAP53 ZFAND2A ZNF419 GLE1 ADAM11 FAM76B TEKTL1 CHERP EDEM2 LRRC56 SLITRK1 CAAP1 FSCN2 CDT1 SPX GNG13 HERC2 ZNF20 TTC5 H1-1 CNKSR2 ALOX5AP PIDD1 ZNF549 POLD3 DCT SMG6 ZNF7 KLHL23 CSGALNACT1 ARRDC4 PIP5K1A CMTM4 DCAKD FAM117B CEACAM6 CACNA1S DDIAS RPS6KA6 RANBP6 GSTM4 DARS2 SPTBN1 SLC39A6 C3orf70 MICU3 TNFSF18 NFATC2IP PCDHGA7 DRAM1 GP1BA CD37 CSRNP2 LY9 GPX7 OAZ3 KRT31 CTCF NPDC1 PRDM1 CLPTM1 GABRB2 HTR3A SUN5 PYY PRR23E MOV10 TAF1 PCMTD2 GON4L CDC25A GARIN6 CCDC34 MYH15 DOCK9 PABPC4L LYPD3 WNT3 SPEN CALML4 GABRR2 VPREB3 SLC35D1 PLA2G2E GRIK1 NLRP1 SLC2A4 S1PR4 TTC39A DLX6 CST8 ODF1 ACTL7A PPM1E HILPDA PTCH2 TSHR PEX1 TESPA1 PRDM9 BTBD2 TNXB MGAT3 ZC4H2 MANF SUGP1 PHGDH ZNF551 CECR2 FHL3 MUSK CBX5 PBXIP1 TTF1 RPS21 IGFN1 CTBP2 NAP1L1 EPHB6 KCNJ12 PRKCE SLC25A13 ZBTB26 PTMS ANKRD2 MED13 FAM107A CDC42EP5 FBXO46 ZNF630 NONO MRPL42 ZNF142 RNF103 KMT2A FGF12 PKP3 HES4 CBX8 TPR ZNF510 NCR1 HLA-DMA POC5 SLC26A11 FARSA E2F3 UNC45B MED29 HRH2 ST8SIA3 WNT6 ZFP3 SAP30BP HNRNPC NTNG1 HEMK2 SLC17A4 SPMAP2 LRCH4 TBX15 PAGE4 KLK10 ENO2 PPP5C SRSF11 GADD45A ZBTB5 HTN3 HNRNPA2B1 C2orf68 ZFP90 UPP2 ZBED5 ZNF177 TNFRSF25 OXR1 P4HB ZBTB16 ZNF276 ZCCHC8 MTERF1 ZNF146 GRIA4 ROBO1 ABCC1 SPACA1 ZC2HC1A HNRNPUL1 ADSS1 CRTC1 NSMCE4A FBXO11 SNX17 MAP3K12 TIMCC ARHGAP27 ZNF771 VPS11 ALMS1 TRABD FOXC2 CREBRF ATXN2L CDC7 SMIM11 SLC30A2 PAK5 RALA CACFD1 IDH1 DCLK2 AASS RASL11B CLTB ISG20 CPN2 GRIN1 NXN NR5A1 SIRPA ATRNL1 ALPI GNAT1 SURF2 KCNQ1 CAMK2D CSNK1G2 BHLHA15 TMEM175 SOX21 CSMD1 ACADS WDR1 IGF2BP1 NIPBL SLC25A31
